Paper: PMC13777051
Source: Rummagene, which extracts columns of genes from supplementary tables. Genes are given as human symbols even where the study used another organism, and not in the table's order.

Column: v1.xml-Table_2-Biomarker
Genes (5): MMP12, IL17A, MMP8, IL10, EGFR
